Paper: PMC4538339
Gene lists read by software from the paper's tables and supplementary files (Rummagene). Names were converted to human gene symbols, whatever the organism studied; row order is not kept.

Column: BMRI2015-257090.nxml--Gene_symbol
Caption: HBEGF gene was found to be upregulated while the other 21 genes were downregulated (**Table 3**)  mRNAs altered by at least twofold after 4 h H2O2 exposure in villous 3A trophoblastsHBEGF aANGPT2CCL2CD40LGCPCRHDCNHPIGF1IL18IL1AIL6LEPLPLMMP9NDRG1NTRK2PAPPA2QPCTSERPINA3TAC1TNF
Genes (21): PAPPA2, LEP, CRH, LPL, TAC1, IGF1, IL6, IL1A, CCL2, HP, DCN, QPCT, NTRK2, NDRG1, CD40LG, ANGPT2, SERPINA3, MMP9, IL18, CP, TNF
